Paper: PMC10575781
Source: Rummagene, which extracts columns of genes from supplementary tables. Genes are given as human symbols even where the study used another organism, and not in the table's order.

Column: 41388_2023_2803_MOESM1_ESM.docx-0-GENE_name
Caption: 16 genes were known targets of MITF, such as MLANA and PMEL (Supplementary Table **S1**)  Supplementary Information
Genes (23): CLCN7 ZNF703 TRPM1 ESRP1 PIR TTYH2 TYR VAT1 MITF SLC45A2 GPR143 SLC25A13 TSPAN10 PMEL TRIM63 MLANA SEMA6A BIRC7 HPS4 CABLES1 PPM1H DIPK1B ASAH1

Column: 41388_2023_2803_MOESM1_ESM.docx-2-Gene_name
Caption: 16 genes were known targets of MITF, such as MLANA and PMEL (Supplementary Table **S1**)  Supplementary Information
Genes (21): VWA8 HERC2 ARFGEF2 EIF3A FASN PLEC UGGT1 CAD POLR1A SPTBN1 GCN1 EPRS1 LRPPRC PARP4 CLTC BAG6 ASCC3 PRKDC GREB1 CKAP5 ELP1

Column: 41388_2023_2803_MOESM1_ESM.docx-2-Gene_name_1
Caption: 16 genes were known targets of MITF, such as MLANA and PMEL (Supplementary Table **S1**)  Supplementary Information
Genes (22): HSP90AB1 HSPA1B MTR DDX3X SMC2 INPP5F LMNA DNAJC10 HSPA5 SLC25A6 SLC25A5 RPL7 PHB1 SF3B3 HSP90AA1 SLC25A3 IMMT NES UBR5 YWHAZ HSPD1 MYH9

Column: 41388_2023_2803_MOESM1_ESM.docx-3-Gene_name
Caption: 16 genes were known targets of MITF, such as MLANA and PMEL (Supplementary Table **S1**)  Supplementary Information
Genes (28): RUVBL1 BAG6 PRKDC SLC25A6 CPS1 RPL3 HUWE1 HSP90AA1 RPS4X ATP5F1A TUBB BAG2 HNRNPH1 HNRNPU DSP GREB1 HSP90AB1 DHX15 EEF1G DNAJA1 PSMA2 EEF1A1 BCLAF1 JUP HRNR RPL9 OTUD4 CAD

Column: 41388_2023_2803_MOESM1_ESM.docx-4-Gene_name
Caption: 16 genes were known targets of MITF, such as MLANA and PMEL (Supplementary Table **S1**)  Supplementary Information
Genes (13): STK38 HNRNPH1 DNAJA1 GREB1 CKAP4 RPS4X TUBB CCT2 CAD RPL3 PSMA2 SLC25A5 RPL15
